Paper: PMC4276287
Gene lists read by software from the paper's tables and supplementary files (Rummagene). Names were converted to human gene symbols, whatever the organism studied; row order is not kept.

Column: age0045-0808.nxml--REHH
Caption: by comparing their genomic locations with the available annotation of the porcine genome (Sscrofa 10.**2**)  Summary statistics for five core haplotypes of two breeds showing the lowest P-value after the relative extended haplotype homozygosity (REHH) test0.00000043BARX2SNORD112XPNPEP3ST13SLC25A17RPL31MCHR1ZNF5070.00000037P2RX2PUS1MMP17ITGBL1U6APOFAPONMIPSTAT6MYL6CS
Genes (16): APOF, ST13, XPNPEP3, P2RX2, ITGBL1, ZNF507, MCHR1, MIP, MYL6, STAT6, CS, MMP17, BARX2, SLC25A17, RPL31, PUS1

Column: age0045-0808.pdf-11-Candidate
Genes (13): MCHR1, ST13, MMP17, SLC25A17, RPL31, BARX2, ITGBL1, PUS1, XK, XPNPEP3, ZNF507, P2RX2, APOF
